Paper: PMC12645923
Source: Rummagene, which extracts columns of genes from supplementary tables. Genes are given as human symbols even where the study used another organism, and not in the table's order.

Column: msphere.00550-25-s0001.pdf-17-Unnamed_0
Genes (7): IL17A IL6 SQOR SUOX TNF TST UBC
